Source: Rummagene, which extracts columns of genes from supplementary tables. Genes are given as human symbols even where the study used another organism, and not in the table's order.

Genes (109): PKD1, AGRN, EP300, PIEZO2, OBSCN, PTCH1, COL4A3, DGKA, NKX3-2, ADAMTS10, NFATC2, CCP110, PKDREJ, ACE2, NOTCH4, HTT, P4HA3, EYS, ARID2, AXIN2, LAMC3, LVRN, DNAH17, PKD1L2, DIS3, CATSPERG, CEP128, CPAP, SCARF1, PRCP, MUC16, MYH3, DNHD1, RPAP1, STAB1, CRISP1, GRWD1, FRAS1, SETD1B, SYNE2, ACTN3, FZD1, NBR1, FMN1, COL7A1, CDH23, HYAL3, PLEC, POGLUT1, ANO5, MKI67, MUC12, PLCE1, ZNF662, TBX5, CROCC, MAST2, ADGRV1, HIVEP3, MUC5B, ABCA4, COL4A5, USP24, LAMB3, SYNE1, NELL2, MUC6, DNAH6, TRPA1, ADAMTS4, DNAH1, LSG1, LRP5, SFRP2, CLIP1, ANK3, MYH14, KDM6A, SETX, PLCB3, TNS1, TICRR, RYR2, SCN10A, AUTS2, IDUA, ITGA8, RTCA, PLXND1, THSD4, TSSK4, DIS3L2, BPTF, GPC5, TTC28, CHRDL2, HDAC10, DOK7, ODF2, TTN, KMT2B, ROR2, ITPR2, CEP192, E2F8, PKHD1, VPS8, CACNA1H, RSKR
Column: 438_2022_1980_MOESM10_ESM.xlsx-MCL_clusters-protein_name
Caption: Supplementary file10 (XLSX 46 KB)

Genes (36): CPAP, EVC2, TBX4, EHMT1, CDC45, PHEX, MYH3, CASR, SFTPB, ASXL1, ANTXR1, AP4B1, COL9A1, B3GLCT, NOTCH2, SH3PXD2B, COL2A1, BMPR1B, CYP27B1, RET, GATA4, SNRPB, NEK9, MAN2B1, BBS4, FRAS1, EP300, KIF22, DDX11, COL12A1, OBSL1, FANCM, NANS, MKKS, GLI2, IDUA
Column: 438_2022_1980_MOESM9_ESM.xlsx-Deleterious_variants-Unnamed_2
Caption: Supplementary file9 (XLSX 22 KB)

Genes (33): CHD7, UFSP2, GDF5, ASPN, ATP2B4, ESR1, PAPPA2, HOXD9, LRP4, TBX4, VDR, RETSAT, SEMA4D, CX3CR1, CCN6, PCNT, PCDH9, COL1A1, HOXB9, TENM3, POLE, DACH1, MYH10, DKK1, PDRG1, DHX36, NOTCH2, HSPG2, NME8, BMP2K, TGFB1, MMP24, IL6
Column: 438_2022_1980_MOESM6_ESM.xlsx-Candidate_genes_in_humans-Supplementary_File_6_Known_DDH_candidate_genes_in_humans_and_dogs_and_comparison_with_our_data
Caption: Supplementary file6 (XLSX 18 KB)

Genes (51): SRC, OMD, NWD1, PHF2, MFAP1, PON2, EVC2, SOX6, LRR1, SEMA4D, SLC6A3, KSR2, EVC, TRIO, SHC3, PARD3B, CHERP, OTOG, SEMA5A, HES6, COL15A1, SPP2, FGF12, GDF15, LTF, INSL3, CILP2, PTGDR, PBX4, ASB18, COL6A3, EPHA3, SAA1, EPHA6, INPP5D, KLHL17, NPHP4, SERGEF, REG3A, PTPRD, PGM2, DRC11, ZNF677, LAMA2, MYOD1, CIB3, PCNP, LSM4, BARX1, FN1, OGN
Column: 438_2022_1980_MOESM6_ESM.xlsx-Candidate_genes_in_dogs-Supplementary_Table_6_Known_DDH_candidate_genes_in_humans_and_dogs_and_comparison_with_our_data
Caption: Supplementary file6 (XLSX 18 KB)

Genes (670): VPS8, SHANK2, LMO1, IL32, SPSB4, PLD4, ZNF213, ZNF469, UBXN8, CRYZ, NDST4, RIOK2, NXPE4, FHOD1, GRAMD2B, OTOF, COMMD2, ZNF41, DDX59, ZSWIM3, SLITRK6, DNAI4, OBSL1, NBR1, SIDT1, ZFHX3, IL20, COL6A6, UBXN6, STK11IP, CRISP1, TMPRSS6, DCUN1D4, DAO, ADAMTS10, METTL15, SFTPB, TBC1D10C, SCN10A, SSC5D, ANKRD18B, COL16A1, RAG2, MAST2, HTT, CMIP, R3HDM1, MXRA5, TMTC1, CHEK1, WASF3, ZNF277, ZNF217, MAFG, TSC22D1, SP100, BLNK, KRT16, NGRN, ALDOC, TGFBR3, RRM2, CCDC134, CPT2, TPO, PACC1, ZNF154, NOS1, CEP70, ZNF570, ASXL1, SLC26A4, TMEM200C, MMP14, NRDE2, IL4R, PLEKHJ1, NUDCD1, SI, PTCHD3, NRG1, CTTN, NPAP1, MYH3, SEC16A, MAP3K19, SLC3A2, TTC12, MAP7, TTC5, H2BC14, ARMCX4, FAM168B, RXFP1, TMC5, SERPINB6, ZNF611, DNHD1, GPRIN1, SLC5A3, SLC45A1, FMN1, MRPL30, RNASE2, OR6X1, TDO2, SLC44A2, UBA5, SCN1A, RAD9A, PLCH2, DOCK6, SERPIND1, SCN5A, NAPSA, TRAF1, POFUT4, SEMA3G, MPG, DNAH14, DAAM2, NPFFR2, SEC14L3, LAMB3, DACH1, CELSR3, GRAMD1A, PROP1, HS3ST6, NEK9, GRHPR, COMMD8, GCNA, GPRC5B, KRTAP1-1, ATG16L2, CYP21A2, PARP4, PARN, LRGUK, SSH1, BPIFB3, METTL21A, CROCC, CACNA1B, TOP1MT, ARSH, URB1, PPARGC1B, REV1, STAB1, PPAT, ZNF799, SORD, MISP, CPNE7, ZNF233, COL9A1, RNF212, PEMT, MFSD6L, TMPRSS9, ZNF660, CAPN9, CNTNAP2, FMN2, KLHL34, MEIOB, PDCD4, GCAT, DNAH3, AHNAK, ORM2, GATA4, PYGM, ADAMTS13, FAM124A, RRM2B, TNS1, NOTCH2, NANS, AVIL, LRRTM4, LPP, DPH6, NOTCH4, GLB1L2, NR1H3, BEND2, MNX1, SREK1, ACACB, DOCK9, TNFRSF18, TXNIP, MAN2B1, NWD1, NIBAN3, ABCA4, MOCS1, NFIC, ITPR3, NAA16, HES4, COL22A1, CRIM1, RHCG, TIMCC, RINL, TTC28, KIF22, ZFAT, TGM4, LYVE1, ABHD14A, GAB3, PCDHGB5, NUDT9, DHX38, DLG1, LAMC1, ATXN7L2, FER1L6, THAP6, ADAMTS3, ITIH1, HSD17B2, SIGLEC6, ODF2, IL1R2, RCBTB1, MYH14, CFAP96, KAT2A, PIWIL3, PIP4K2A, NT5C3A, OR52E2, ZNF662, SULT1C2, EMB, PTPRJ, SPATA6, SYNJ2, ATIC, ANK3, HERC6, RSKR, NQO1, MKKS, RHOT2, OSBPL5, MAGEL2, CDC20B, MPC1L, CDH23, DCHS2, OPN1LW, ZNF655, TIE1, PRICKLE1, PAG1, GLT1D1, SYCP1, RGPD3, IDUA, FHIP1A, ACAD11, DHRS7B, NDRG1, CDH7, HAPLN1, FTCD, ENTPD6, CDK20, RTL9, ABCC3, TFEB, KMT2B, EFHC1, PLD1, MAGEC1, RAPGEF3, AEN, GAL3ST3, ZNF732, P2RX2, RET, RSAD1, BBS4, ADAM12, GASK1A, PRAG1, CCKBR, PGAM2, NOTCH3, UNC13C, EYS, CERS1, EPPK1, WNT10A, MORN1, SDCBP2, IGSF5, PTPRG, VWA5B1, PPFIBP2, FAM90A1, ZZEF1, PSKH1, ASB11, ZC3H11D, YAF2, DGAT2, BPGM, CDK5RAP3, KIFC2, ADNP2, SLC38A12, INAVA, ANK1, HDHD5, SHKBP1, SGSM3, MTUS1, SLC4A5, HRC, CAMKMT, LRCH1, BIN1, AMBRA1, CELSR1, NCAM1, RRP1B, HAO2, PTPN3, PGBD1, IFI35, CORO2B, PDK4, HGFAC, SLC33A2, PPFIBP1, ALDH3B2, NIPSNAP2, KRABD3, HPS1, DNTT, GLTPD2, ADORA3, LRRFIP2, DPY19L4, HOOK2, SRPX2, SCARB1, MTRF1L, ANK2, COG2, ITGA8, SULT2B1, GIMAP8, SLC9A4, CASR, TMEM215, ABCA1, SAMD9L, VSX1, PKDREJ, ADAD2, CYSRT1, PRUNE2, HSP90AA1, ULK1, ITPR2, CCDC136, PLCD1, PLXNB2, EXPH5, SPTBN2, SACK1A, EML6, ATP8B1, AXDND1, GPC5, MED15, RANBP9, MYO18A, PHACTR2, ZSCAN1, ADAMTS18, SALL3, ARLN, CCP110, MYO15A, TTBK1, HSD17B4, UPB1, RBMXL3, KCNT1, HARS2, TMEM44, C10orf53, ERCC5, ADAM19, IARS1, SLC23A3, CABIN1, CLEC7A, LTN1, TICRR, APBB1IP, LTBP2, APAF1, LRRC3C, LMF2, SPANXN2, GUF1, EHMT1, PLEKHN1, GAPVD1, CFAP54, ZNF576, SRRM5, SDE2, GLI2, COPA, DLX3, RYR2, MUSTN1, KYAT3, TMPRSS2, SLC39A11, MPRIP, CASQ2, WDR88, HRNR, ATXN2L, ABCB6, EML3, CCDC80, PHC3, EPHA2, DNAH5, OR51B6, KNG1, TTN, TNRC6C, SYNPR, PJA1, CLCNKB, INSRR, MEDAG, NKRF, ITGAE, LGI2, NCOA6, SLC39A12, ARVCF, LRBA, CLEC2D, TSSK4, ACTN3, CA13, BCAM, CAPN13, REXO1, LSG1, SHC3, TMEM132C, CENPT, CD248, MDFIC, RECK, LAMA1, GPRIN3, PPP1R9A, MYL1, LVRN, SYNE1, APLNR, ALDH9A1, SH3PXD2B, MYL11, ACE2, CATSPERT, CENPO, BMPR1B, ADAM30, CADM1, AASS, ARHGDIA, SYTL3, RASSF8, MYH10, MTO1, SGSM1, TEKT1, EVC2, DGKQ, IFI44, HEATR5A, OR10P1, GAL3ST4, MYO7A, KRT3, ADAMTS14, SNRPB, PKD1L1, ARL11, SLC41A3, DTX4, PDC, WEE2, ST18, CACNA1H, LLGL2, GSR, BEST4, OR5D14, PCK2, LRMDA, AMACR, MIS12, ROBO4, CACNA1S, PHF11, HPS3, MAP3K15, FHIP2A, USP24, MIER2, AIPL1, LATS1, RGS11, PNMA3, OTOG, MTNR1B, GLA, SLC25A38, ECI1, NOC3L, SIM1, PCCB, PRR23C, CD101, ARR3, TACC3, ACOT12, AP4B1, NME4, COMMD3, MLNR, RHOBTB3, EDA2R, CCDC157, CCDC180, BEND7, FBXO30, LMAN2L, PLA2G3, MEI1, TNFRSF10A, OBSCN, ELF4, MUC5B, FAT3, POM121C, HCRTR1, ADGRV1, AMER3, ADAM17, OTX2, DIS3L2, PADI3, WNK2, C1orf54, KCNS3, CLDN17, MTMR10, ZNF528, SKIC2, HAUS7, SULT1A1, ZNF598, VWA3A, PLEKHG4B, UGT2B15, SPTA1, BRPF1, AGR3, PRLR, WNT16, HMCN1, MCC, SLC13A1, CPAP, PHEX, ART1, JMJD7, SF1, GPR68, BAD, MYO9B, TBC1D8B, RXFP2, AQP9, NOX4, SVIL, PCDHB16, ZNF544, ESPNL, COL12A1, KIF13B, DTWD2, CFTR, SCCPDH, CFAP74, EP300, SLC12A9, MYH7B, HSD17B13, PTPN7, ZKSCAN5, MYO7B, NUTM2G, PITPNM1, AJUBA, TEKTIP1, PLEC, FUNDC2, DNAH17, GPRIN2, ABCC11, MUC19, TP53TG5, PDZD8, SHISAL2A, ABCA13, PLCH1, IP6K2, UQCRH, FRMD4B, TMEM259, IGFN1, NBPF9, STAR, KDR, NPY4R, SLC6A7, AUTS2, CCDC40, MICAL3, TLR7, CDC45, KL, ACAT1, USP54, ADAMTS4, EXOC6B, OR51G2, ERICH6, DYNLT4, WWC2, RAB3IL1, PLCE1, ACE, GBP5, XRCC5, ARHGAP4, TAC3
Column: 438_2022_1980_MOESM8_ESM.xlsx-Deleterious_variants-Unnamed_2
Caption: Supplementary file8 (XLSX 94 KB)

Genes (2270): COL9A1, PPAT, B3GLCT, TRAF1, EPHB1, ITPRID2, KRTAP10-1, MARF1, MED15, ASB11, ADAMTS18, CHADL, ZNF41, CUBN, GUF1, HARS2, CCDC83, PROX1, RGS11, GLI2, POGZ, MPHOSPH8, CFAP206, TEKT1, RYR1, RNF112, LSMEM2, THSD4, GRID2IP, EIPR1, CDH6, OTOP3, RSPH1, PGCKA1, SCARF1, NOXA1, GPRC5B, TTLL5, LPCAT1, SCAP, FHAD1, VAV3, CHRNB4, TACC2, TRIM8, ZFHX3, LONRF1, SLC30A6, BCR, H2BC14, CPNE7, LRPPRC, CROCC, CCDC136, SLC33A2, TOM1L2, IRF8, KNG1, GPRIN3, CD2AP, OR6K2, DNAI4, EML6, TRIML1, STOX2, NCAM1, INHBE, ARHGEF39, CRB2, CATSPERT, FAM162A, LTBP3, HEATR5A, CD248, TTLL7, SCN5A, CCDC51, COL6A6, SLC25A36, ABCA4, ERAP1, ABHD14A, AKNA, EN1, CCNT1, MUC19, KMT2D, PRRC2A, SHC1, ANKLE1, AQR, ZNF689, SOX13, TNFSF13, NHLRC1, ARSH, GAL3ST4, SLC41A3, TBC1D8, SCNN1D, CILK1, GJC2, APAF1, RPSA, NFATC2, PRX, PKHD1, TUSC1, SACK1A, ANGPTL5, TMEM151A, ARHGDIA, TSSK4, ADNP2, FAN1, TGFBR3, OTOGL, FBXO17, PLD4, RWDD4, NDRG1, ITPR2, LAMA2, RNF39, PSKH1, PTCD1, FBXW12, RHBDD1, OSTM1, PHLDB3, TPP2, MAPK8IP2, ZNF862, FAM186B, PTPRB, USP54, CST3, LRCH1, DGKQ, URB1, C15orf40, GPRIN2, FAM107A, MRPL30, NRG1, FIGNL2, MYL5, PTPRG, VPS52, MID1, SNX32, TRPA1, VPS35L, CIMAP1D, TP53TG5, MAST3, CLDN16, NOS1, MAP3K19, HSPA1B, COPZ1, KAZN, GARIN5A, AHDC1, CCDC86, BCHE, PRDM16, JSRP1, ASPM, ABHD12B, NUCB1, RPL9, ADH4, CCDC158, FAM124B, CCDC90B, PINLYP, STAP1, PCDHB16, MFHAS1, HGFAC, PRR36, PRR23C, ZNF888, ERICH6, MAGEL2, NUS1, CLIP1, NT5M, LMO7, MYO18A, C8A, AOC2, ACSM2A, MYO9B, UTP4, TPO, IER5L, HECTD3, MCM2, PTPRU, TMEM247, MMP14, DOK1, AQP12B, ZDHHC18, NOC4L, PWWP3B, LAD1, CCDC180, SCARB1, ARID2, ATP5MC1, FHOD1, ARHGAP4, CATSPERG, EP300, REG1B, DLK1, KRTAP29-1, SCCPDH, ANO5, ZNF469, MOCS1, PCDHGA5, ZNF799, GMCL1, CIITA, MYH14, PPP1R18, LRRTM4, DACH1, SYNPR, KCNRG, TUT7, SEMG2, DNAH7, PCGF6, FOXF1, DNAH17, RAB17, KLHL27, ZNF598, TOR2A, PDZD8, DCHS2, MEMO1, TBC1D15, FIBP, SRPX2, EPS8, SPSB4, MLNR, SYNJ2, OR5L1, NPFFR2, BORCS6, SH3TC2, INPP5D, ADAM30, GAL3ST3, SPAG16, CWC25, CCDC33, ZDHHC14, ALDOC, SALL1, CELSR1, CNBD2, TSPEAR, POLM, ATG16L2, PTGFRN, PCDHGA8, HAPLN1, PEPD, TAS1R3, NXPE4, TMC7, MMP17, PTCHD4, SKIC2, THADA, NEK9, PRAG1, COA6, ZBTB7C, P4HA3, FAT1, RAPGEF3, TRHR, TBX10, POLG, ITIH6, MTUS1, PRDX2, FRMD4B, PTCH1, CACNA1D, HEPH, OR51B2, MYH10, CAPN13, CPD, ELF4, APC, ABHD15, TARS2, PLEC, SGSM3, PLEKHM2, MYO7B, RIOK2, CGN, ANO7, CCDC88C, DHX38, NWD2, ZNF611, HAND2, SAPCD1, PHOSPHO1, DCAF11, ZNF837, CPAMD8, BEST4, WNT8A, NUTM2G, PUS3, ENTPD5, TMEM215, RGS22, SDE2, KCNV2, AGAP1, CUL7, COL22A1, MT1M, SART1, MIPEP, NOX4, ECI1, SPMIP7, NAT14, RALGDS, MEX3A, ADORA3, OR10S1, KCNG4, TNS1, WNK3, NKX3-2, NRROS, CST5, DOP1A, CAMKMT, ZFPM2, LRTM3, ZGRF1, VASH2, DGLUCY, RAB40A, CBFA2T3, WAS, OR51G2, C1QTNF6, POFUT3, HSD17B2, SLC6A7, SLAMF7, MET, DYNC2LI1, PTPN3, ARHGEF16, HERC6, PTK7, TMEM44, NOS2, LAMA1, DNAH6, LLGL2, WT1, DMXL1, CR2, MPC1L, CEP70, SORBS3, RNF212, MRPS28, GLI3, CTTN, EEPD1, ATP6V0E2, ARHGAP24, SCAF8, RREB1, SREK1, ADAT3, ALDH3B2, NME9, C5orf34, PPFIBP1, NELL2, ATXN7L1, AGR3, CSF1R, KRTAP5-3, AGBL3, CRYZ, BACH2, NGF, RAD51AP1, TLR7, POM121C, RCC1, EXD3, ZNF445, ARL13A, AKAP6, SIGLEC6, PARP4, HMGB4, BPIFB3, ACAD11, RBMXL3, WNK2, AUTS2, LAMB3, CLDN17, MEIOB, ZNF609, TULP1, SLFN5, ITGAE, ARHGEF40, DOCK8, GMIP, TIMCC, KATNAL2, ZNF589, FIRRM, ATG9A, SPAG17, LDLR, PHF2, FFAR1, RPE, TTN, ABCA6, CEP162, TWNK, TMPRSS4, MEI1, KIFC2, BNIP5, SETD1A, PRSS38, CLEC2A, NKPD1, MCL1, UNC13A, WWP2, MTMR10, RAG2, YAF2, PLXNA3, ANK3, TRIM43B, PHLPP1, PKDREJ, GLTPD2, SORD, SMARCD3, UGT1A5, SPEM2, MYH6, ANKRD12, SI, INTS1, CEP170B, SLCO4C1, HK2, RTCA, ZNF562, FGB, CDON, PTPRK, GCAT, PRSS56, CCDC171, XPO4, HMBS, MAL, SEZ6L2, KRIT1, DMRTC2, CDK5RAP2, XRCC4, CTBP2, DAB1, ZNF227, ART1, OBSCN, TEX15, MPRIP, CASZ1, SAMD5, KRT10, CFAP418, NEMF, PHYKPL, ARHGAP42, SLC45A1, LMO1, UNKL, POGLUT1, TM7SF3, SIN3B, ADGRA3, RTL9, DSG2, THAP6, SLITRK6, ATXN2L, PDILT, TRAPPC14, PTCD3, TINAG, OR6P1, LMX1A, CRACDL, TNFSF11, GLA, ZNF233, EML3, PHEX, FSIP2, FGR, CCNDBP1, SCNN1G, FAM186A, RPGRIP1L, RYR3, ZNF37A, AMER3, IQSEC1, GCOM1, SYNPO, ACE2, PHYHIPL, RABGGTA, PRUNE2, MYH7B, CFTR, PSMG4, ADAMTS14, PALLD, DNASE1, UGT1A4, KYAT3, UNC80, BECN2, PHACTR2, GARRE1, HDAC1, AKAP1, NODAL, APBB3, TMC2, EXOC6, CCDC81, CRIM1, HCRTR1, RXFP2, ZNF484, CHD1, XRCC1, MVB12A, VRTN, TSGA10, ZSCAN10, FLNA, PYGM, ZNF277, TUBGCP5, EPPK1, FAT3, DHX57, SYNDIG1, PRR12, NOX3, RNF169, XIRP1, VAV1, SHC3, TMPRSS6, OR56A1, MAP7, PLP2, ACSM2B, SLC1A5, HERC2, HES4, TXNDC11, TOGARAM1, TBC1D10C, ANKFN1, POLR2A, FBH1, RHOBTB3, TNK2, TRIM29, SLC12A9, RARS2, PODNL1, C10orf53, ZNF772, RP1L1, SLC25A38, TIE1, ERCC5, PLEKHG4B, BICRA, SIRT1, OR6X1, KAT14, NUP210L, SHANK3, SYNM, MFSD6, FANCI, TMEM143, KANK2, NRDE2, PPP1R9A, BIN3, CNOT1, HSD17B4, POP1, FFAR3, VWA3A, COMMD8, PIBF1, MAP3K6, OSBPL5, TXNDC16, CREBBP, DSCAML1, FITM1, TTC5, CFAP90, KIF22, ERAP2, PALD1, OPN1LW, EPHA7, FMN2, GIMAP8, PKHD1L1, LDLRAD3, STAB1, CFAP65, TIGD6, AASS, CSGALNACT1, MAMDC2, OR6C1, LRRC75B, RIMS1, AASDH, WDR88, SVEP1, FURIN, SPATA9, SPATC1L, ABCC12, NBPF9, CCDC74A, CADPS2, ADAM12, PLPPR3, TICRR, SEC16A, FAAP20, ZFAT, FFAR2, SCAF4, MCM9, TGFBI, TTC39B, SOX8, CERCAM, KBTBD2, MAS1L, GALNT14, PLXNB3, ACOT11, ZNF655, LRP8, NPY4R, TBX5, OR10P1, HEPHL1, PGAP1, HMGXB3, ASXL1, AKR1D1, SH2D3C, PCSK4, SYF2, RHCG, PROSER1, CABIN1, SLC35G2, EXOC6B, ZNF20, SLC46A3, ZNF559, PIEZO2, FBLN1, SCFD2, TMEM131, ADAMTS20, ZNF747, SETX, CENPN, SHKBP1, SUPV3L1, ZFHX2, FBXL4, ANXA13, FCN3, DNHD1, ZFP28, DNAH8, BPGM, KIF13B, STARD9, BRWD1, CUL2, MTNR1B, MAGI1, XRCC6, PSMG1, ARHGAP9, IP6K2, OVGP1, HPS3, NOTCH4, RELN, ACOT12, UBXN6, CEP192, KLHL17, BPIFB4, FAM181B, PDGFRB, LIPJ, WTAP, ADIPOR2, ZNF417, DYNLT4, OR52E2, PFKP, RAI2, CCNF, SPTBN2, SCARF2, SLC2A4, UGT2A1, MAB21L2, SLC52A1, CDKAL1, OR4C3, TMEM259, CDKL5, SLC26A9, KCP, ZNF425, ARLN, DPP6, FBLN2, SLC4A4, CDH7, LHPP, TG, C16orf96, DOT1L, PRICKLE1, FKBP15, NR1I2, SPATA3, ARHGAP11A, MX1, SUPT20HL1, ZNF544, DDIT4L, PPAN, DCHS1, AVIL, CNTN3, POFUT4, PYGB, ADAM8, FCHSD1, RSPH14, PMS2, ELK1, CNTD1, AXIN2, WNT2, KDM5B, LIPK, CAP2, GPRIN1, SLC26A4, GPRASP3, SSC5D, C1orf54, IL1R2, DLX6, ZNF804B, PEX11B, C2CD3, LY6D, MAML1, JMJD7, PLEKHA6, ZDHHC19, LRP2BP, MGA, SEMA3G, OR6B3, ANO10, PHF11, TRIM58, PEX7, NELFE, GOLGA2, CADM1, FAHD1, TNS2, IGSF1, IL17RE, LMTK1, MYL11, RAB3IL1, SPDEF, ALMS1, OR9K2, LMF2, TOP2B, PIP4K2A, TBC1D8B, AMIGO1, CYP2A7, DOCK6, PAK4, RCBTB1, RXFP1, CASP8AP2, EEF1D, DACT3, SLC37A2, GAA, C22orf23, MUC6, TRIM16, MBL2, DNASE2B, LRRIQ4, PLAC1, SERPINA12, BTN3A2, ITPR3, PCCB, ENTR1, RP1, DUSP2, FUNDC2, EPS8L2, CLEC10A, TAC3, KANSL1L, CFAP44, RECK, MAST2, CELSR3, BCO2, COPA, SLC13A1, ADAM10, AARS2, ITGB1BP1, TCF3, KIAA1217, NSUN5, TMEM132C, SACK1G, MYORG, VRK2, POLRMT, LATS1, FLYWCH1, CYP27B1, GIMAP1-GIMAP5, KIN, OR6C68, RGPD4, BMPR1B, IFI35, KRTAP9-1, ADGRG1, KRT19, ENG, SERPINI2, PCDHB13, MYO16, RSAD1, EPN3, OR10J1, GSR, OR4N5, RSU1, ARX, DOK7, ZC3H3, LPO, HS6ST2, ZNF71, LDHC, MTO1, LFNG, MXRA5, HRNR, DCBLD2, FRYL, SACK1F, LIPM, DYRK1A, PKD1L1, ZNF280D, NLRC5, COBL, BPIFB2, N4BP1, LARS2, MSH2, COL2A1, MAFG, SKI, SAXO4, G2E3, AP4M1, SEL1L2, IQCH, KIF5B, TENM3, SELENOI, ZNF576, EPHA2, TXNIP, DCST2, SLC9A2, ADGRG6, LGALS13, TTBK1, RPUSD2, ECEL1, HERC1, PKD1L2, LRMDA, FGF22, CPS1, ESPNL, SIGLEC1, ODF2L, GPR152, COL4A3, WEE2, PLXNA4, TRPM7, KLHL30, PLCE1, PAQR7, GNAI2, HAO2, ADAMTS10, F2RL3, OR1C1, DDX54, TM4SF19, CHRNB2, ZNF154, DNAH12, EIF2B5, NCOR2, ABI3BP, CDC7, HTR1F, SPINK1, HIVEP3, PADI3, VPS8, CARD10, RAB44, SLC39A4, YIPF3, ERI1, TMF1, KCTD18, ABCA8, FLRT1, PDE3A, DMXL2, ZBTB24, AMMECR1L, ARVCF, DLG1, COMMD3, TNFRSF10A, MROH7, FCRL3, GAK, PPCS, WDR7, FGF4, ZBED1, CENPT, GIMAP6, ZNF141, ADH1A, TTC29, GATA4, SLC44A2, FXYD5, RAPGEF4, CDHR1, R3HDM1, SELENOT, MRTFA, TMEM232, SNRPB, PLEKHJ1, MYH15, APOL2, KRTAP1-1, TSHZ3, ATIC, NELL1, RAD9A, ROBO4, TTC17, WDR24, BIN1, SLC9A4, SNAP47, ANKAR, RBM11, HDLBP, RAD51AP2, EHBP1, NR1D1, NOM1, CTSW, MKI67, NIBAN3, ALPL, ACP5, C14orf93, DIS3L2, TMTC1, NCOA2, TGM6, TNFRSF18, PTPN21, SLC38A10, NCKIPSD, CTSA, OR13D1, IGFBP5, CCDC77, GAPVD1, SLC6A15, PPARGC1B, GRIA1, ST18, MFSD8, IGSF9, KAT2A, PIGB, TBC1D23, PIKFYVE, OR5M3, NXNL1, TMEM102, ARHGAP29, PCDHGB5, CCDC88A, MEGF6, RASGRP3, FOXI1, ATP2B2, RETNLB, KRT16, SERPIND1, ESRP2, MEGF8, LGALS9B, FBXL18, FUT2, DSPP, SLC4A5, SAMSN1, GATAD2B, KDR, PLCXD1, AEN, PEMT, CYP2W1, RPL3L, CD101, ZNF263, PDC, SLC3A2, PADI4, MUC5B, PTPRJ, ANK2, ENAH, DPH6, DST, GPATCH3, SETD1B, ZNF616, SHPK, KICS2, SREBF2, OR5J2, AIPL1, MAP3K15, GTF3C5, CLEC7A, TMEM131L, ZNF74, CENPO, RC3H1, TTC28, OTOG, FBXL17, PHF3, CYB5R4, C9orf72, C10orf71, ACLY, SLC5A3, ADGRV1, PPP2R3C, PEAK3, AMBRA1, PAK6, SLC39A12, IFI44, ATP2B3, EHMT1, MAGEB1, PDCD4, DGKA, FAAP100, LGALS16, KL, FBXW8, MNX1, RANBP17, LRCH4, ARHGEF10, DRC3, GAB3, MBP, PEAR1, TACR2, PSD3, ACHE, PLA2G3, NAA16, ARSI, GNG4, HDHD5, SP100, TPGS1, CCP110, SCN7A, HAUS7, KCNS3, ZNF217, HELZ, VSX1, CTDP1, ZNF280C, PFN2, PPP1R37, CCDC157, NACAD, FOXO6, LRRC38, SIDT1, DHRS7B, MAGEA4, PLCD1, NOD1, DUS2, GRAMD2B, EPB41L3, RGL3, C10orf105, MLIP, GPR78, C1GALT1C1L, CLK1, PGBD1, LETM2, DOCK9, OTOF, CNMD, TTC12, F13A1, ANKRD10, SSB, ALPP, PLCH1, AP2A1, ABLIM1, RRM2B, CEP295NL, VGLL4, MEFV, TEKTIP1, SLC39A13, SPMAP2L, ZNF148, ANO8, NPAS1, TTC21A, LAMA3, EPDR1, IL16, ZNF660, CLN3, RNF103, FAT4, MICB, CDK5RAP3, LSG1, KRT37, CHRNA6, GLOD4, MCTS1, LYVE1, RASGEF1C, PHLDB2, NDOR1, KIAA2013, IGSF5, CBR1, ZNF106, HMCN1, HECTD4, PNMA3, SERPINB6, ARSA, PROSER2, ATP13A2, XIAP, SSTR4, UPB1, PIK3CD, ADAM17, GRIK4, ESR1, DAAM2, TTLL2, METTL21A, RFPL3, RASAL3, DDHD1, ENTPD6, AJUBA, KLLN, MAN2B1, GALNT9, TUBA3C, SGSM1, RINL, ZNF213, VWA5B1, LRIG2, ARMCX4, AGRN, VPS45, TCHH, ULK4, PPFIBP2, SPATA6, ZSCAN20, ZSWIM2, PTCHD1, MAGEA10, ABCA1, ABCB6, HBS1L, LIMK2, CACNA1B, PPDPFL, LRRFIP2, KNTC1, BPTF, ZNF35, NACA, EMB, MISP, ARIH2, STK11IP, SNED1, DCUN1D4, RORC, USO1, TBC1D5, KRABD3, LMNTD2, ANTXRL, MN1, NKAIN1, GPATCH8, DEUP1, CALY, OPN5, FRMPD3, MIA2, CEP126, KLC3, CHD7, CD36, GCFC2, FSTL4, SIRT6, MCM8, NAALADL1, SULT2B1, PDE11A, DAO, ANKRD63, TES, GSE1, SLC22A4, GLT1D1, ADAMTS13, PITPNM2, FBXO10, G3BP1, PLCB3, GRHPR, ITIH4, GASK1A, DDX21, ANK1, SQLE, MPG, SHPRH, IL21R, RBP3, RSKR, ARL11, SMPD3, CEP128, ZBTB5, SUPT20H, ARFGEF3, ZNF75A, TRMT10A, PACC1, CCDC134, UBD, OR5D14, TLNRD1, WWC3, TJP3, ARAP1, CRISP1, CFAP119, NTSR2, CHST10, LRGUK, MMP26, NANS, OTX2, TSC22D1, SPMIP4, MANEAL, ASPHD2, PRRC2B, DAGLB, TOP3B, C14orf132, BTBD17, CFDP1, CFI, KHDC3L, PAPLN, PALM2AKAP2, FCGR3B, RHBDF2, RIN2, ZNF174, GSN, MIA3, SMYD4, RYR2, GPLD1, PMPCB, WASF3, PIWIL3, CNTNAP1, RET, TFEB, MKKS, CIDEC, EPG5, SGIP1, CEP83, SLAMF8, ERICH6B, LMAN2L, ENDOU, CHST11, CFAP46, DDX5, IL17RB, COL18A1, FLG2, FGD5, ARR3, CCDC170, ZIC5, CAPN14, ADAMTS3, IL20, TRPM4, ITGAX, FHIP1A, SHANK2, MS4A4A, CAPS, MCM7, DHRS2, WFS1, HSD17B13, KIF26A, SOBP, CACNG6, ATP13A3, RARB, FBP2, CAPZA3, SORCS2, PHLPP2, STPG4, ABCA3, ZNF570, USP34, MGLL, MTDH, C1QL1, GALNS, POLE, WIZ, SFTPB, IARS1, PTOV1, ZBTB7A, RPF2, NWD1, HYAL3, APBB1IP, NUFIP1, SLC35F3, C2orf76, MYOCD, YAP1, ZSCAN5A, PPIP5K2, CAPN9, FCF1, COL7A1, VGF, NUDCD1, OR4M1, DOK3, METRNL, MACF1, MIS12, CLDN20, DAXX, KANK4, S100A10, SIPA1L1, ZNF81, SSRP1, OR8U3, MRPS35, RNASE2, GPC5, RADIL, PIAS2, SCMH1, MYOM1, C2orf81, ACTN2, EVX2, KIF21B, KIF26B, CFAP96, EPHB2, LAMC1, CLEC2D, NPAP1, RO60, COL27A1, METTL15, CALHM4, SNIP1, KCNK2, MTREX, ADGRL2, TOGARAM2, CMIP, LTBP2, DNAH3, YEATS2, CLCNKB, PCGF2, NME4, BRSK2, NAPSA, CDK20, MATN4, ASPH, PLXNB2, SHF, ZKSCAN5, GTSF1, DENND1B, RIMBP3, UNC13C, CRNN, SH3PXD2B, FLNC, NKX6-3, NHP2, ADAMTS19, ZSCAN1, ETFDH, CENPX, SKOR1, KRT39, FOCAD, INCENP, SCUBE3, CEL, DIS3, NFIC, PGAM2, TSR1, CEP290, ZNFX1, DYNLRB2, MAN1B1, CHRDL2, XKRX, ADGRG4, HTRA3, DTWD2, SFI1, BDNF, NONO, CFH, AAR2, TTC6, TMEM184C, RC3H2, CREB3L2, HEATR4, TMUB1, CEP250, MICAL3, SATB1, NISCH, LMF1, PLEKHM3, KIF18A, NLRP12, PARN, MOGS, MBTPS2, CD6, PATJ, GC, ZNF783, ALG1, IL2RA, TGM2, TOP1MT, FMO2, HTT, CACNA1S, KCNT1, TMEM200C, ANKRD18B, PITPNM1, EME2, DHRS9, NOL8, USP31, MSH3, PICK1, CARD11, LVRN, HPS1, CCDC167, CSKMT, SENP6, IL11, PLXND1, CCDC106, MYO7A, CPXM2, BLNK, HACL2, PLEKHG6, PJA1, ZNF808, IFT25, TRPT1, RXRB, FAM227B, SRRM5, ERICH4, RAI1, ACTR6, LRRC3C, DNMBP, MMRN2, ADAM19, FMNL2, SGCE, RNF144B, SHISAL2A, ACE, BEND7, EFHC1, TLR5, ZRANB3, FBXO30, SKA3, EEF2K, TIAM1, SPATA20, CD47, GPR68, MDFIC, WDR54, PKD1, MIER2, NT5C3A, MCC, BBS4, OR51B6, PAG1, RAET1L, LRRC37A3, BHLHE41, C16orf54, CCDC120, PLAU, BRPF1, C1QC, TCF4, FLOT1, FNDC11, KMT2B, COL1A2, UBXN8, LBX1, SLC12A4, GRWD1, ZW10, FBRS, PAH, HOOK2, SYCP1, CHML, PCSK5, CACNA1F, SLC4A11, EPB42, SAMD3, TMEM163, LRTOMT, FAM168B, KRT5, RNASE8, IGFN1, FRAS1, PLEKHN1, CACNA1H, EPPIN, CEP57L1, RIOK3, CARD14, SLIT3, ABCC3, MAGEC1, RSPH3, LPL, SPIRE2, LAMC3, CX3CR1, PTCHD3, DTL, TMC5, NKRF, ESPN, BCL9L, FLG, CSMD3, FANCM, TMEM178B, RBFA, PRKCA, DNAAF3, COL16A1, MYH8, OVCH1, PHC3, SIK1, PNLDC1, IRAG1, TMEM217, OR4K1, UQCRH, COL9A2, AP4B1, KY, LCP2, CCDC40, ZNF260, ACACB, F9, PNPLA2, TRIP11, ULK1, TBX21, CYP21A2, INAVA, TNRC6C, ZNF117, SF1, ZNF782, CFAP54, GBP5, IVL, SLC26A5, VPS13D, DPY19L4, KDM6A, SCN10A, VTN, PROP1, FAM124A, CDRT15L2, METAP1, ADGRB3, CEP350, MAP4K1, LRRC56, PM20D1, ABI3, XRCC5, TBX4, PIK3C2G, ZBTB47, MEDAG, DGAT2, COMMD9, DEK, ZNF805, NPHP3, UNC93B1, TRANK1, BEND2, IL32, PLD1, CPAP, S100PBP, BLVRB, POM121L12, ACYP2, CFAP74, GTF3A, NLRP9, SLC8A1, DPF1, SH3BP5, MYO1D, DLX3, AMIGO3, CYP2A13, APLNR, MALRD1, SLITRK3, COL6A3, NCOA6, MINAR1, CBLC, ANKDD1B, SLC38A12, IFT22, SLC22A3, IRAK3, LRRC37B, KRTAP10-6, SLC12A1, EXPH5, TRIB3, EVC2, MYL1, IFNAR2, NUDT9, DYSF, FSCN3, GABRA2, CPT2, IGF2R, TLCD2, PIGQ, TDO2, PLEKHH1, GNGT2, PPL, ZFP42, POLR3A, MBD2, TOPAZ1, NOTO, HIP1R, IDUA, PPP6R2, SYTL3, NTRK1, EYS, NQO1, SAMD9L, RFT1, TRIM21, TRIL, ABCC11, KRT74, PRLR, HIRA, HS3ST6, SEC14L3, GIPR, AXDND1, LRBA, MUC16, AAK1, TMEM175, VIPR2, TSPOAP1, SULT1C2, AGTPBP1, ZBTB4, ODF2, MMP25, MROH2A, CD300A, ZNF182, TNFRSF21, KLHDC7B, DHX8, SPTBN5, ERBB3, TRIM66, MYO15A, REV1, STOM, CIMIP4, ITFG2, ATG9B, MSTO1, IQSEC3, TMEM150A, IL4R, KCNH2, ARID1A, HIPK4, NLRP4, PCDHGA9, PTPN7, DTX4, TMPRSS9, HDAC5, ANTKMT, GJA8, TBK1, MAP3K4, TMEM70, EMID1, PRR14, SMG7, S100A6, PTPRCAP, LGI2, C19orf81, IL1R1, MVD, GRIN2C, DNAH5, DDX11, ERF, BIRC6, LAMB4, ZAN, ZNF626, HDAC10, SYNE1, SYNE2, ROR2, ZNF500, HEBP1, SLIRP, PRR18, IFRD2, DNAH1, CATSPERB, CNTNAP2, SEMA3F, MYH3, NEU4, DNAH14, LRP5, RASEF, RAPGEF2, SPATA31D1, ADAMTS4, DDX20, ZSCAN21, UGGT2, ZNF136, UBA5, SULT1A1, SVIL, CASR, SLC35H1, TONSL, LGALS3BP, DDX59, MYCBPAP, CHEK1, FAM234B, EP400, AHNAK2, PPP1R13B, P2RY4, KLF10, SLC45A4, ZNF750, RPAP1, XDH, MXRA8, ANKRD61, P2RX2, RSBN1L, RFX4, AHNAK, WNT16, ATP8B1, FTCD, NOC3L, E2F8, COL12A1, RASA2, ENPEP, RETREG2, MTRF1L, COL4A5, BRF2, RCC1L, ZNF423, SLC43A1, TAAR1, ITPRIP, GALNT7, PRXL2B, RNF225, NOTCH2, STK4, CARNS1, ITGA8, RASSF8, HHLA1, COMMD2, RBM33, LTN1, MUC12, PDZD4, BLTP2, NOTCH3, PIWIL4, SDCBP2, GPR151, RD3L, GALNT11, DAB2, PIK3C2A, BYSL, RTN4IP1, OR6C76, LAMB1, DAP3, HDAC2, MCU, ALDH9A1, NLRP13, NBR1, PRR14L, ABCA13, KIAA1755, DNTT, GXYLT1, NR1H3, NF2, HELZ2, FZD1, RMDN2, KIAA0319, SPTA1, NDST4, CDC25A, SH2B3, LIPA, OBSL1, WDR49, SHC4, ZNF662, CASKIN1, KCNN4, KCNK10, ANTXR1, EBNA1BP2, HSCB, CRYBG3, PSME4, DNAH2, CYP11A1, ADAD2, TRPM8, MYH11, MYADML2, ANAPC1, MAP3K12, ZNF787, ACAT1, WWC2, UGT1A8, ZNF185, INSRR, GRAMD1A, CA13, HOGA1, FAM168A, CYFIP2, PLCH2, RANBP9, MORN1, ZKSCAN2, JHY, VWA2, ZWILCH, IFT140, ZBTB32, PGGHG, DBF4B, CORO2B, HSP90AA1, PSMD2, NUBPL, LSS, RHOT2, ZNF676, SWSAP1, NIPSNAP2, ZNF292, HRC, ZC3H11D, ANKRD17, PDK4, ZSWIM3, ECHDC1, ORM2, TACC3, CDK11B, MRPS15, PTPRS, ELOA, PTF1A, COG2, DOP1B, SRD5A2, KRT3, TSN, PDE2A, ISL1, TRAF5, KLHL34, KIF14, ERGIC2, ALDH1L2, UTP20, TMPRSS2, CWF19L2, SCRIB, SALL3, RPAIN, ANKRD26, CCKBR, SIPA1L3, HNF1A, HABP2, EHD1, F7, RPH3AL, SLC39A5, PCK2, ZSWIM4, WNT10A, HMCN2, BCAM, SPANXN2, FOXL1, ZNF83, IL9R, EEF1AKMT3, GPR37, TRMT44, UGT2B15, RRP1B, ZNF528, CYP26B1, REXO1, PLCG2, OR51I1, RRM2, TGM4, VIL1, FOXQ1, KRTAP16-1, NEB, KCNK7, EXOC3L4, ZC3H4, ADCY8, LYPD6B, CLIC2, FSCN2, GLB1L2, NGRN, PRDM6, PDSS2, AKAP12, LPP, CDC45, CTU2, DEFB131A, FCSK, RPL8, PSME1, COG1, CPPED1, SCN1A, PDE4DIP, MYBBP1A, SIM1, FAM110A, FAM90A1, TRIM23, ATP6V1F, CYSRT1, DCAF8L1, GPR139, FMN1, PRCP, SLC39A11, CCDC80, MFSD6L, STAR, MAGEB10, MUSTN1, ITIH1, SFRP2, TMEM145, ZNF732, ZZEF1, TBC1D31, FER1L6, VPS11, TRIM5, DAGLA, PIPOX, ATXN7L2, IRF2BPL, XYLT2, XIRP2, ZBTB10, CDHR2, SLC23A3, SMARCAL1, ATG2A, TNFRSF8, ANKRD35, FGD1, AQP9, SSH1, BAD, ALOXE3, CDC20B, ACTN3, FOXD4, EIF2AK3, HENMT1, C1orf116, ABCC10, OSBPL8, ZNF286A, FYB1, RCN2, SRRM2, ZNF280B, RGPD3, FHIP2A, SORBS2, GCNA, UMOD, PEX5L, USP24, LRP1B, AHR, CERS1, SPAST, HTR6, IGSF22, CDH23, AMACR, CLNK, INMT, EIF4G2, CASQ2, EDA2R, ZNF614, CYB5R3, LCE1A
Column: 438_2022_1980_MOESM4_ESM.xlsx-List_of_genes-Supplementary_File_4_Genes_and_variants_identified_in_the_28_DDH_families
Caption: Supplementary file4 (XLSX 331 KB)

Paper: PMC9938029 (part 1 of 2)
